Paper: PMC4846623
Gene lists read by software from the paper's tables and supplementary files (Rummagene). Names were converted to human gene symbols, whatever the organism studied; row order is not kept.

Column: TCA-7-340.nxml--H513
Caption: further insight into potential mechanisms to explain why miR‐591 inhibits invasion in MPM cells. RT**2**  Genes regulated by miR‐591 examined by RT 2 arrayGene SymbolITGB2MMP2MYL9RHOTGFB1
Genes (5): ITGB2 MMP2 MYL9 RHO TGFB1
